Source: Rummagene, which extracts columns of genes from supplementary tables. Genes are given as human symbols even where the study used another organism, and not in the table's order.

Genes (155): METTL6 ADAT3 METTL4 ALKBH3 MYC METTL9 GON7 LCMT2 TRMT10B YTHDF2 TRMT1 METTL8 MEPCE THUMPD2 HNRNPA2B1 CDKAL1 TYW1 NSUN2 FBL METTL5 BUD23 TPRKB SPOUT1 TRDMT1 NFS1 NSUN6 TRMT44 METTL15 CBLL1 NSUN4 FTSJ3 ELP4 KRAS RRP8 NSUN3 TRMT5 HSD17B10 TFB2M TRMT13 JMJD6 HENMT1 CTU1 RBM15B TYW3 DIMT1 MTO1 TP53 ADAR TGS1 TRMT9B OSGEP APOBEC3A NAT10 RBM15 TRMT6 DUS2 ALKBH8 BCDIN3D TRUB2 FTO ALKBH1 PUS1 TRMT61A ADAD2 WDR6 PUS7 THUMPD1 EIF2S3 TRMT112 MRM2 METTL17 ADAT1 EMG1 NOP58 PUS10 MPST FTSJ1 ELP6 METTL2B TRMU PCIF1 DUS3L YTHDF3 METTL16 TRMT11 TRMT2B VIRMA RPUSD4 PUSL1 TRMT2A GTPBP3 METTL14 NSUN7 NOP2 METTL1 YTHDF1 EIF4A1 APOBEC3G MOCS3 ZC3H13 YTHDC2 RNMT TRMT61B TRMT10C RPUSD3 RPUSD2 TYW2 SERGEF PUS7L WDR4 MRM3 ADARB1 ADARB2 HNRNPC PUS3 DKC1 TFB1M ELP1 ZCCHC4 NUBP1 TRMT10A ISCU LAGE3 APOBEC1 CTU2 CDK5RAP1 ALKBH5 METTL27 WTAP RPUSD1 ADAD1 THUMPD3 OSGEPL1 METTL2A YRDC ADAT2 EIF3A TARBP1 CIAO1 ALKBH2 MRM1 NSUN5 YTHDC1 THG1L TP53RK TRMT1L QTRT1 ELP5 TRUB1 ELP3 TRIT1 CMTR2 METTL3 TRMO CMTR1
Column: BLOOD_BLD-2024-027822-mmc2.xlsx-Table_S1-Unnamed_4; BLOOD_BLD-2024-027822-mmc2.xlsx-Table_S1-Unnamed_5

Genes (155): TARBP1 FTSJ1 APOBEC3A DKC1 NAT10 FBL OSGEP TRMT10C METTL16 JMJD6 CMTR1 DIMT1 NSUN2 ALKBH2 TRUB2 METTL1 MOCS3 HNRNPC ELP4 NOP58 ZCCHC4 ADAR HSD17B10 TRDMT1 LCMT2 ADAD1 CDK5RAP1 METTL3 TP53 HNRNPA2B1 ADAT3 ISCU METTL5 METTL14 TYW1 TRMT112 DUS2 LAGE3 RRP8 ALKBH3 TPRKB NSUN7 BUD23 TGS1 ELP6 APOBEC3G METTL27 METTL9 TRMT1 ADARB1 WTAP TRMT1L YTHDF1 TRMU TRMT13 METTL2B CTU2 RPUSD3 TRIT1 ZC3H13 CMTR2 TP53RK PUSL1 NSUN6 WDR4 TFB2M MRM1 METTL4 MTO1 THUMPD3 TYW3 RNMT THUMPD2 METTL8 YTHDF2 EIF4A1 PUS3 YTHDC2 ADAT1 VIRMA MPST PUS1 NSUN5 TRMT44 WDR6 NSUN3 KRAS PCIF1 TFB1M NSUN4 QTRT1 PUS10 TRMT6 MYC THUMPD1 TRMT10A METTL2A TRMO TRMT2B GTPBP3 CIAO1 MRM2 THG1L YTHDF3 EIF3A NFS1 NUBP1 TRMT10B OSGEPL1 EMG1 ALKBH5 CDKAL1 GON7 ELP5 TRMT11 YRDC RBM15 SPOUT1 ALKBH1 MRM3 TRMT2A PUS7 FBLL1 TRMT61A METTL6 FTSJ3 BCDIN3D CTU1 TRMT9B ELP1 CBLL1 FTO ADAT2 ADAD2 RBM15B RPUSD4 ELP3 METTL15 NOP2 TRMT61B APOBEC1 MEPCE PUS7L METTL17 TRMT5 TRUB1 TYW2 SERGEF ALKBH8 ADARB2 DUS3L RPUSD1 RPUSD2 YTHDC1 HENMT1
Column: BLOOD_BLD-2024-027822-mmc2.xlsx-Table_S1-Unnamed_10

Genes (2260): PTBP1 NCAPD3 ARL1 ANKLE2 ARF6 UBE2E2 HNRNPM DNAJA2 STAG2 PSMB7 UPF2 GFM1 ZC3H15 LONP1 ZMPSTE24 AP2A2 BZW1 POP4 DOHH MAU2 HSP90B1 PAK2 JMJD6 LYPLA1 PPAT SUZ12 ARF4 DDB1 JUND SF3A1 CPSF3 ELF1 NAF1 ARSB DNAJB1 PLAA USP7 SLC30A1 GTF3C4 UTP18 MYL12A NUP188 VDAC3 ADSS2 PSMB4 RRP36 AARS1 ANAPC5 BCL2L13 SSR4 HNRNPAB CORO1A APLP2 CBL CNN2 CDK1 CASP1 FEN1 MCM4 GLRX3 DCAF7 OTUB1 EIF4A3 COPG2 ACACA TXNDC5 RAB7A SORD SFPQ ARAP1 ASCC2 GLA FADS2 SNRPA CPT2 RRP12 PPP1CA NELFA DDX18 RIC8A PAFAH1B2 TALDO1 APMAP IFRD2 CUTA OSBP UFC1 ZMIZ2 PRDX5 CST3 POLR1G NUP214 ERCC2 SRSF6 UBA52 CANX ITGB2 SYF2 BSG BPNT1 TFRC TAF2 STXBP2 IRF8 STOML2 AQR HSF1 RPS6 EIF5B COPS5 CARS2 PSMA3 LCP2 CIAO2B NIT2 HBS1L ATP5MK FNTA MEF2C MAP2K2 ANXA11 PRTN3 UTP15 PDIA3 OGT STAT3 ZC3HAV1L DRAP1 RBM5 ARHGEF7 RPS16 TMSB4X TTLL12 MAPKAPK2 PPP1R10 SYMPK KDM5B SUPT4H1 RBM12B ACAD9 RPS8 DNTTIP2 NCAPG HSDL2 TPM4 MAP2K1 PRKAR2A KIF11 RPL18A UQCRC2 CYRIB WDR70 MTREX STARD7 NOP14 TUBA4A SH3GL1 RPN2 OGDH DCXR HCFC1 P4HA1 EMILIN2 SNTB1 CITED2 FAM107B RPL21 ATXN10 DDX17 VPS35 GTF2F2 NAA15 TRIM25 WARS1 NAPG NXF1 GNAS MYBPH NDUFA9 MYDGF YWHAB OSGEP PRRC2C GSS TRA2B GART ZBTB1 UBXN7 LMNB2 SF3A3 NCSTN OCIAD1 PRPS1 PSMD3 RNPS1 TCEA1 NOC4L PSPC1 BID RPL3 POLR2H SSB SHKBP1 GPAA1 TCP1 OPA1 DARS1 MSTO1 DDX52 EIF3J CSNK2B MICAL1 NDUFAF2 COPS2 SLC25A11 IBA57 FASTKD4 NSUN2 SRSF9 SEPTIN7 FKBP4 RAB21 SMARCE1 MAZ ARMC6 IST1 SEC31A HCLS1 CHD4 EFHD2 DLAT MDC1 MRPS28 BCKDHA HAT1 TIGAR MZT2A FARSB FAF2 SET SNX17 MRPL14 AUP1 ACO2 RPS10 PTGES3 PSMD13 ELOC SHMT2 SUCLA2 HNRNPD CIZ1 PLK1 SRSF2 ENSA MORC3 WASHC5 RBM12 CPNE2 AARSD1 FPGS DACH1 ARHGEF6 BOP1 PRDX2 HEXB PPDPF AKR1B1 WDR43 RBBP4 ARFIP1 NDUFB9 STAT6 UBTF CHCHD3 BAG6 YWHAG ADPGK RIDA MPP1 GPS1 SRP14 RPN1 FAU CTSB RPL30 PSMD2 NARS1 U2SURP GNAI3 CNPY2 PSAT1 PPP1CB UFD1 DBN1 RAB10 AP3B1 RCC1 RUVBL2 TTC1 POGZ HNRNPH2 CCZ1 TIMM13 HLA-C PDIA6 CPNE1 RRS1 G3BP1 MAEA TRAP1 CHAMP1 CALR AHNAK CMPK1 CTDP1 MRPL49 FAM120A EEF1G QDPR SPTY2D1 PDCD4 MCTS1 DARS2 EEF1D GRK2 PRPF6 SPR MLEC SHCBP1 ANP32E IREB2 PITHD1 ZYX VPS16 RFC1 SUB1 ANXA5 NCBP1 ZNF217 NOB1 NUDT21 SNRPA1 TBL3 PGAM1 CAND1 PSMC1 UBE2G1 UBE2T ST13 NAP1L4 NUP43 RPS26 MAD2L1 HSPA4 HGS GAPDH NDUFA5 PDIA5 FXR1 QKI COX5A CSNK1A1 SDE2 GSPT1 ATXN2 PRDX1 BROX PAIP1 SEC16A DCTN2 HSD17B4 WDR82 AURKB RPSA ARHGAP45 PSMG2 PSMG1 VPS25 NOP56 LTA4H EIF1AX RICTOR RUVBL1 NAT10 ACTN4 HECA SSBP1 TES SNRNP200 CBX4 BMS1 APAF1 NPLOC4 TRRAP SRSF1 SRRT SEC22B CDK2AP1 GSR CEP170 EHBP1L1 RCC1L PLXNB2 ARCN1 MSRA GNS EXOSC2 CTNNA1 KTN1 AP3D1 NVL HDDC2 SLC1A4 PDS5B TSN DYRK1A PRRC2A MTHFD1 SAMM50 UBA2 AURKA ARID1A PRMT1 SLC25A3 CCNA2 NIPSNAP1 VCP ATP5MG ANLN DIAPH1 FKBP5 CNDP2 ACP1 CHP1 COTL1 ZC3H4 RTRAF EMC1 MAP1S UBE2N TTN RRM2 NUMA1 CELF2 FLOT1 GALK1 DAZAP1 COMMD4 BST2 TIMM23 GLUD1 SDF4 IKBKB SRSF3 CCDC124 ESYT2 LGALS1 PEBP1 HNRNPH1 DDX10 TIAL1 EIF5 DOCK11 NAE1 LARS1 APBB1IP SLC25A1 PTDSS1 AIMP1 GPN1 GSE1 PARP4 MYCBP CORO7 SLC16A1 MRPL4 MPO ABCE1 PSME3 ASF1B SEC24B YBX1 JARID2 VCPIP1 PGLS PTPN6 SIRT2 QNG1 PCID2 MLF2 RXRA ERBIN TMED9 PSMD8 SATB2 FBP1 UGGT1 TMED10 SRRM2 MCM5 ANKHD1 ACAT2 UQCRFS1 HEATR1 PFKL CXXC5 WASHC3 AAGAB EIF3A ATP6AP2 NDUFA10 MTO1 FADD PDLIM1 HDHD5 SOAT1 PABPC1 ORC3 TOP2A SPHK2 NUP153 MDH1 UTP14A GLUL FOCAD TAGLN2 SH3BGRL ZC3HAV1 CAPZB RPS21 TNPO3 EIF3D PMVK ABR SREK1 ELAC2 SLC25A5 CLN6 NUDCD1 PNO1 DRG1 MRPS27 U2AF2 DNAJB11 IPO7 DDX49 ASCC3 ATP2A2 PSMD9 FASN SEPTIN11 RFT1 PSMD12 MAP4K4 HLA-B PELP1 EIF4G2 DDX1 DNPH1 UBL7 CWC22 PEA15 RPL23 DKC1 ALYREF IDH1 GPX1 GNG5 TXNDC9 RANBP9 SERPINB6 EFR3A DDX20 ME2 PSMB1 DECR1 DEK EGLN1 XPO1 RPA1 GTF3C5 NDUFS3 TCERG1 ADSL HM13 CCT5 NDRG2 CPPED1 RBM23 UBR5 RPL8 PPIH EIF4A2 POR GBA1 PSAP ERLIN2 KPNA3 CTSC SCAF8 BLVRA TAPBP THOC6 ECM1 LIMS1 CHMP2A ERP29 DDX3X PRPF3 INTS1 SRGN MTX1 TCF25 HNRNPA2B1 UBE2S RPL4 HNRNPK RFC3 RPL11 RRM1 IMP4 PIH1D1 SF3B6 RANBP3 KPNB1 VAPA G6PD MDH2 RELA PGD OSBPL9 AIFM1 UGP2 NOL11 PGM1 COPS3 ATP5F1A SMU1 DIS3 HDLBP SMC1A RPL13 NDE1 USP15 IPO11 CLIC1 HNRNPC ENO1 CHCHD2 APOC2 RPS7 GRB2 MOGS MRC2 PECAM1 JPT1 MRTO4 TACC1 ARHGDIB PFAS LRPAP1 RAB27A ESD CFD CYB5B RPL18 SNRPD1 CAMK2D NDUFA12 METTL13 USP5 DNAJC9 MEMO1 GYS1 ATP5PF ATP5F1D EWSR1 SEC23IP RTCB SERPINH1 CAMK1 DDX23 NDUFAF4 STAU1 LUC7L3 COPA DPM1 SPECC1 C3 DDX24 CHORDC1 LGALS3 WDR12 STMN1 DPP3 TAOK3 TNPO1 KCNAB2 PSMA7 DCP1A TSFM RARS1 RAE1 AGT PSME4 SRSF5 SUMO1 SNX2 UBA1 CCNB2 IRF2BP1 RIOK1 TRMT1 BAZ1A AGPAT5 TSPO SAMHD1 SRP68 GOLGA8Q TBCB RPL13A SMN1 ITGAL TOMM70 NUFIP2 NCAPH ELAVL1 FBL DDX27 IMPA1 EIF4EBP1 VIRMA OXA1L RPS3 TMOD3 UBXN4 RASGRP2 FABP5 DYNC1LI1 LAMTOR1 ECT2 ANKRD17 ADH5 C1QBP SCYL2 PRRC1 CHTF8 DCAF13 S100A4 ALDH2 ELMO1 MATR3 TMEM214 SPART ZNF281 NUDT1 SQSTM1 NUP50 DUT TRMT112 PA2G4 XPOT APRT YME1L1 RPIA PAICS ACP3 PTRH2 PYCR2 SRGAP2 VIM GLOD4 LENG8 RBM25 COPB1 NUSAP1 POLR1C UTP20 SLC39A7 XPO7 RPL27 PSMB8 NDUFA6 CREBBP SLX9 EIF3I FASTKD5 PDCL3 DYNLRB1 YARS1 PPP2CA PRPF40A PRDX3 MFAP1 BNIP2 MAN2B1 NUTF2 CDCA2 MAT2B CTBP1 SYK GSTO1 MCCC2 GOT2 PPIA SACM1L UBE2L3 SNRPB2 MCM6 APEX1 SLC3A2 SEC63 LZIC CENPH IARS1 PSME2 POLR2B NUP155 HADHB YTHDF3 UBR2 GET3 EIF3H EZR ZFP36L2 NOC3L TRIM21 TXN TNIP1 TNFRSF10B USP19 RAD23B PRKCD USP10 CHERP AKAP1 CDK9 RNF7 GGH DHX15 SPI1 UBE2V1 PSMD10 RBBP7 CFAP298 HIGD2A ATAD2 DNAJA3 IARS2 HOOK3 CYFIP1 SPAG9 RPS6KA1 DCTN1 TAF15 ACSL5 PPM1B PLOD1 OSTF1 SEPTIN9 MGST3 MRPS34 RNF114 DNM1 NLN LRRC58 ILK XPO4 CARS1 ACTR1A TOLLIP PWP2 PWP1 AKT2 OGFOD1 DGKZ DDX6 ATP5MF RPL7L1 NUP98 B2M PRKDC DNAJA1 THEM6 CFL1 ANXA2 SATB1 RPS4Y1 LCP1 IDH3G MORF4L2 EIF3L WAS HYPK NLE1 WTAP ABCF1 TP53 DYNLT1 COPE SCCPDH VPS33A MIPEP FARSA CNOT2 UBE2V2 RPS17 COLGALT1 DHCR24 RRP15 MAD2L1BP PTOV1 SMARCA5 HMGCS1 TTI1 ACTR2 PSMD4 CDK2 IKZF1 PARP1 TYMS TMT1B BUD31 ALDH9A1 HSPA9 MTHFD1L H1-2 SDHA EIF2B2 EIF4B TYMP PDRG1 MBOAT7 PPM1A ADD1 LAMP5 SNRPD3 ADAM10 IDE WDR33 LRPPRC TRIM24 ZPR1 GTF2F1 IPO5 COPB2 ERLIN1 EEF1A2 HUWE1 ALDOA RRP1B HMGB1 TPP1 ACSL4 SPTBN1 FOXP4 ACLY RPRD2 HPRT1 ATL3 EPB41L3 PRCP MCM2 ERAP1 EMD PPP6C PREB PLIN2 ETF1 SRSF7 USP47 PPID RPS5 PPP2R1A ATP1A1 CD4 SAFB NSDHL CDK6 TPD52 LRCH1 SETD3 SEC24A TBL1XR1 PITPNB HGH1 SNX3 SF3B1 RALY CEBPA PPM1G NUP93 MCM7 APOBR MPST BRIX1 FDFT1 NDUFS8 PMPCB PES1 SMARCC2 TBC1D15 RPS3A SRSF11 NIPBL DDX50 MMS19 DDX39B ATXN2L CSTF2 CDC123 DNAJB12 RPA2 METAP2 POLR2A PSME1 DDX41 MORF4L1 VRK1 BYSL IK PSMF1 GMIP MRPS31 LAMP1 YLPM1 COX4I1 NCAPD2 TSLIG3A PAPOLA USP39 PRKAR1A PSMC6 DNAJA4 PRPSAP2 YTHDC1 MRPL12 RPL7A FMNL1 TLN1 ARPC1B EIF4E SUMF2 EMC3 HSPA1B SFXN3 RETSAT JMJD1C AP1B1 CAPZA2 CDC50A CTSG UBAP2 SMAP2 HDGF VPS37A RASSF2 OSBPL8 DOCK8 ALDH16A1 NNT ARHGAP17 PYGL LGALS9 VARS1 MTMR6 SF3B5 ATAD3A SUN2 USP14 OTULIN ELP5 KIF22 DLST PAN3 NACA COASY PSMB2 ESF1 ZC3H11A NUP35 H1-10 RBM8A USP11 BTF3 ZNF460 SMARCD2 SIN3A FBXO38 TTK SAE1 ARPC2 CGAS HSPB1 PSMB5 RACK1 SUPT6H NSMAF DNMT1 CDC73 YWHAZ ERH CLINT1 TIMM17A CSTF1 IGF2R NUP54 SF3B2 PEX19 DENND3 RPA3 PSMD14 CHAF1A RFC2 CTCF RAB14 TTI2 MBD3 IPO4 SFXN1 RAB3GAP2 HADHA PAFAH1B1 SNRNP70 UTP11 AK2 USP22 TOX4 PGM2 ASH2L TXNDC12 CAT EDEM3 ATG7 EVL GNL1 ZNF574 ATP5PB GRSF1 PPP2R2A ADNP GTF2B RBM26 SQLE LAT2 OLA1 NCAPG2 FKBP8 GINS3 VAMP8 NSFL1C CYC1 GRHPR RPL29 REPS1 CDV3 PM20D2 CTDSPL2 TRAFD1 MRPL38 MAX ACBD3 SRSF10 RRBP1 NUCB2 COQ8A ANXA7 TIMM50 ATP5PD DHX30 CLNS1A RBM22 FANCI ABHD14B GNL3 ITPA DDX21 NUP210 PRPF19 ARHGAP19 RASAL3 CD109 ATP6V1B2 WBP11 PUM3 KIF2C NCDN SRRM1 SMARCC1 VDAC2 ACSL3 NUCLEOLIN PSMA4 CAPNS1 RNASET2 CCAR2 SNX5 ANKFY1 ADI1 GOSR1 MARK2 SCD SAP18 LAGE3 AKAP8 EBNA1BP2 NDUFA8 RBMX THRAP3 SF3B3 NUP37 PARVG UFL1 NASP HMBS GTF2I RPS4X CCT2 NDRG3 PDCD10 UCHL3 RCC2 DTYMK PIGS RBM39 RBM34 EMC2 TPP2 XPO5 FAM162A SDHB BLVRB GOLT1B SPAG5 PLD3 COPS4 RPL10 WDFY4 APPL1 UTP4 QSOX1 SEC61B IDH3A SDHC RPL19 CCDC47 COMT PPP1R14B SYNCRIP ARHGAP4 WRN TCF3 HINT1 ECHS1 CTPS1 ATP6V1C1 SMCHD1 CACYBP CSK BUB3 GNB2 YTHDF2 MSH2 PSPH UNC45A ABHD12 TUBG1 CPSF6 UBE2E1 POMP UBE2C CHEK1 HDAC1 PTPN7 ITM2B SQOR RPS14 MTCH2 LAP3 PUS7 THOP1 WBP2 PDIA4 PFN1 PSMC3 MRGBP SPC24 ASNS ABCF2 PRPF4 MEF2D CENPC LASP1 SEC23B SMC2 KCTD9 HEXA FSCN1 PDXDC1 MCMBP PSMD11 CD44 DERA RBM7 ILF2 TRIP13 FLNA FAM50A SEC24D RBM42 BTK EIF2S1 OGA ALDOC HSPD1 MAD1L1 KIF5B PREPL NCOA5 DDX47 AIF1 POLD1 RILPL2 IVNS1ABP RPL24 ACIN1 DDT HACD3 SLC1A5 FIS1 GGCT SF3B4 TFAM GNA13 SUPT16H BRD4 NUP205 IGF2BP2 ARHGEF2 PDLIM7 LDHA COPS8 ARPC5 SF3A2 PDCD5 RPS18 SCP2 CDC42 PPA2 H2AZ2 BAG2 EDC4 COX6C BPNT2 MAGOHB CAPZA1 EIF2B4 DDX39A CSE1L TACO1 ZEB2 BCAS2 ACAT1 YY1AP1 PHPT1 YWHAQ LSM3 RPLP0 ACADVL OTUD6B ECH1 RB1 EIF4A1 DHRS9 IDH2 GRPEL1 RBM28 BCAT1 GATAD2B CSDE1 WDR36 DYNC1I2 MTM1 GNL2 DOCK10 HLA-A PDCD11 PNPT1 CNOT1 FLOT2 FAM91A1 RPS6KA3 GAK SH3BP1 SUPT5H XRCC4 NUP107 CSNK2A2 KIF23 EXOSC9 FKBP2 ARHGAP15 LAS1L POLDIP2 WDR4 CPD AMBRA1 TBCE ANXA4 M6PR RUNX1 ITGA4 ADK CLPTM1L SNRNP40 AIMP2 PYCR1 VDAC1 PYCARD HNRNPDL PFDN1 MRPS30 METTL1 BUB1 LETM1 ARPC4 TBCD ARID3A CBX3 TMPO STX6 POP1 CCT4 MRPS35 DIP2B TERF2IP NPEPPS ATP6V1E1 MAT2A RPF1 SIRPA PPIB ERF MRPS25 GTF2E1 ZMYM2 GDI2 STAU2 PTPN11 PIK3AP1 CASP2 MED18 PKN1 SCAF4 HSD17B11 ARHGAP1 RAB6A ARFGAP2 HNRNPU TOP2B ERO1A CNOT11 GTSE1 MRPL23 PLD4 PDXK EPN1 LSM8 KPNA2 PTGES2 GMPS LRRC8C NIFK NPM1 RAB11FIP1 DDX3Y RANBP1 HSPA8 H2BC21 GEMIN4 MAPK1 ESYT1 SETDB1 CCT7 GTPBP4 TK1 CCT8 KPNA1 PNPO G3BP2 PCBP1 UMPS EIF2S3 PNP BUB1B TXLNG PRKCSH ABCF3 SAR1A MRE11 PHIP PRPF31 TRIM28 CBX5 SPC25 RAB2A BZW2 PLEC JUNB GSTK1 NOSIP RNPEP KHSRP ZNF207 ATL2 MAP1LC3B ZNF516 CYP51A1 NR3C1 IMPDH1 HSP90AA1 RDH13 NUDT4 VRK3 ARFGEF1 TEP1 EXOC4 EDC3 GLO1 BRD2 NDUFB1 NAPA WNK1 MNDA RPL15 RTF2 PDCD6IP MTPN CCDC28A NXF3 RPL22 CLTA LRRC40 SLFN11 TRIP6 ECHDC1 PNKP MTX2 PSMB6 RPS19 HNRNPA0 GOLPH3L PSMA6 AKR7A2 HP1BP3 ERP44 VPS51 FAH NME2 SLC7A5 RBBP5 CHST11 SERPINB1 AASDHPPT ECPAS PSMB3 RPS11 ARPC3 APEH KCTD5 CPVL PLEK HSPE1 YAF2 C1orf35 AGFG1 UBL5 TFG FOXP1 ARL8B FLI1 RANBP2 NFS1 KPNA6 DNAJC3 ARHGDIA ELP3 RNASEH2C PREP SSR1 NPM3 ASS1 GTF2E2 SAAL1 TPT1 PGK1 NIBAN1 ITGB1 TGFB1 RSL1D1 SNRPG UTP6 TARS1 CCT6A WAC RPL14 DNAAF5 SND1 SNRPD2 ZNF184 HNRNPUL1 SMC3 PPA1 DNAJC21 RBM15 GEMIN5 IQGAP1 TSG101 DPY30 NOL7 EIF2A SRP72 FUBP3 AAMP PSMD1 SLC30A7 DYNC1H1 RPL27A MRPS18B RCL1 EEF2 PSMD6 TECR TUBB6 UPF1 VPS53 EIF2S2 SURF4 IMPDH2 GSTP1 STK26 CALU RPS13 RPLP1 TPI1 UHRF1 EMC7 TRIM27 FLNB GID8 KPNA4 ZNF22 SEC24C DDX5 PLPPR3 RPS2 HNRNPA3 NOP9 PSMD7 CHD1L CLEC11A PABPN1 VASP CPSF7 NOP2 DNAJB4 CLTC RPS25 ARFIP2 CUL3 RAN ATP5F1C PFDN2 TMX1 LUC7L2 NUDT5 PSMA2 STK24 TBCA NUP160 CYP1B1 ACOT7 PDCD6 LIG1 POLR1B TMEM209 VAT1 CLUH TFDP1 RBM33 MIS18BP1 PDE12 GPATCH4 NONO LRRC59 TPX2 PSMD5 RUFY1 MYO1F TRMT1L UGDH DLD CNOT4 PPP6R1 NCKAP1L CHD8 TFB2M ATP6V1H CSRP1 TSR1 OXR1 HNRNPLL SNAP23 GIT2 PFDN5 TFAP4 GNB1 WDR6 VPS29 PBDC1 RPL9 NUP58 MRPS2 RPS12 SGTA CYB5R3 H4C1 CCNB1 RIF1 MED4 BASP1 ACTN1 PAFAH1B3 ELOB RAP1GDS1 RAB5A LYZ EIF5A PRDX6 NOP58 CHI3L1 GBF1 STK10 TUFM RING1 KIF20A GOT1 MTA2 CRYZ SEC61A1 ENPP2 TKT CKAP5 RPL23A SRPRA CUL1 RSU1 DIABLO TOMM34 CPSF2 NMT1 FBXO7 STT3A COPS6 LDAH UBE2I RAC2 USP48 IPO8 RASA3 CCAR1 ZFR S100A11 KCMF1 AP1G1 TUBB RAVER1 SLC29A1 ETFA CAPN1 BRAT1 CPSF1 KDM1A COMMD9 DPYSL2 NUCKS1 RPF2 XPNPEP1 UBQLN1 PMPCA CLIC4 MED23 LDHB PDAP1 TAX1BP1 RAB11B PHB2 EEF1B2 PPIF TARDBP XRCC6 RPL17 POLR2E HADH PEPD SLC44A1 PDP1 UNG TOMM22 TEX10 YWHAE ATP6V1A DENND4A EIF6 TOMM40 SLC16A3 ARF1 ZNF787 PSMA5 EIF3G GTPBP1 CYCS KARS1 GMFG NUDC GRWD1 OXCT1 SH3KBP1 CHMP4A PCNA SHC1 TSNAX HDAC2 DRG2 POLE3 XAB2 TELO2 SCRIB NDUFA13 THUMPD3 RPL10A PPP1CC SON RIOK2 TUBGCP2 IDI1 SMARCA2 CAD GATAD2A MSN DNPEP ADISSP FLAD1 VCL LACTB2 TNPO2 PTBP3 ITPK1 NSF HYOU1 NAXE PLOD3 DUSP3 WDR74 BAX TMEM161A PI4KA TOR3A COX5B PHGDH PHF10 ANP32B CTSD ITPR1 HEBP1 PTPN1 URB1 HEBP2 GNL3L SLC25A6 P4HB CDC40 CARM1 NAMPT DBI LSM6 RPL12 PRPF8 GFUS AP2A1 UCK2 ARMC1 ETV6 GRN SMARCA4 ACTL6A CDC5L CTSS RFWD3 AHSA1 NCF1 PLIN3 MYH9 PAIP2 DTD1 CD74 PLRG1 SRP9 ATP5PO CHRAC1 SPTAN1 TMBIM6 SUGT1 RNH1 PICALM GGA2 DDOST BCKDK MIF UCHL5 UBE4A NRBP1 PSMC4 ARHGEF1 SNU13 TWF2 RRP9 CDC20 HACL2 RBM3 RO60 SMNDC1 CNOT7 RAB8A CDK5RAP3 HSD17B10 RCOR1 ARMC8 MDN1 ARHGAP11A NOL6 SOD2 MFN2 TOP1 SNRPN CSNK1D HSPA5 ILKAP HSPA14 ZFAND2B CAB39 PCMT1 WDR46 STRAP API5 ZBTB33 ACTR3 EFTUD2 LSS RPL28 SRPK1 PAF1 PSMC5 H1-5 UFM1 IPO9 NAA50 VPS28 UBE4B STOM LARP4 ZFAND5 TXNRD1 TTC4 LMNB1 HSPBP1 KHDRBS1 NDUFS1 LBR GNAI2 PBK GAS6 RHOA PPT1 SYAP1 RPL5 ENY2 RFC5 PPP1R8 EXOSC4 GMNN TIMM44 TPD52L2 NDUFV2 CBLL1 XRN2 MRPL13 EIF4G1 RPS15A ISOC2 MYBBP1A HSP90AB1 CGGBP1 RPL7 YWHAH NAGA PPP1R27 ZNF24 ACY1 DIDO1 EIF3F OAT RAB5C LIX1L GLB1 ASPH CHTOP CPOX UBXN1 HARS1 UBA6 NECAP2 CLASP1 NMD3 ETFB TRIM72 TXNIP TXNL1 HMGB2 SNRPF ASF1A RNASE2 CNOT9 FKBP1A ECD TPR GABARAPL2 ACOX1 CORO1B SART1 PPP2R1B GORASP2 GPI ABRACL SART3 PFDN6 RBM10 SRM DCTPP1 RBM14 PARK7 ELANE CSNK2A1 AKR1A1 SEPTIN6 VPS26A DOCK2 COXFA4 MAP4 NHERF1 UBR4 GBE1 DDX42 ATIC NUDT19 PACSIN2 KLC1 MYL6 DHX38 SNRPE NDUFV1 NFU1 BAG3 CCDC9 SNRPC VPS4B CNPY3 RHOG LYPLAL1 EIF3C UQCRC1 PRIM2 SKIC8 TM9SF3 AGO2 USO1 CSTA HLTF KIFC1 TUBB8 MRPS6 MAK16 EIF3E SSRP1 LRRFIP1 NUP85 HSPA6 HAX1 AGPS SNRPB PPP4R2 RANGAP1 TBL2 OXSR1 CA2 UAP1 METAP1 SMPD4 MIDEAS GTF3C3 SRI CKAP2 SCPEP1 EIF3M DSTN RNASEH2A WDR1 EIF3K CBR1 DHX9 PUS1 CUL4A ANXA1 DNAJC8 ATG3 LARP1 PRMT5 CCT3 RPS20 PPP1R7 AATF INPP5D UBE2M ATP5F1B NUCB1 COPG1 NUP133 SMC4 TOR1AIP1 PSIP1 MAPRE1 CDC37 SNW1 EXOSC10 NDUFS2 GCN1 EPRS1 RPS9 CDCA5 PLPBP STK4 GMEB1 ANP32A RPL6 HNRNPF SEC11A MYO1G TMEM43 PSMA1 LONP2 MCM3 NANS CRKL PRPS2 DDX46 NUDT3 DDX56 HNRNPL XRCC5 CLPX FH RPRD1B TACC3 NEDD8 RNF2 POLR1A FUS RREB1 CHMP5 CTSA PPAN MTA1 MTHFD2 CAPG YY1 CAPRIN1 CORO1C AIP MICU1 BANF1 VTA1 ACO1 MAPRE2 PDS5A PSMC2 LMAN2 NDRG1 IKBKG PYGB GAPVD1 ZNF326 HNRNPUL2 ARNT AKR7A3 DAP3 GOLPH3 PPP6R3 NAP1L1 MTFR2 AAAS UBE2K NUP88 PFKP SAFB2 C8orf33 NAA10 CHMP4B ZNF622 TCF12 ALDH18A1 RCSD1 DERL1 MACROH2A1 PLAU CSPP1 DNM2 SCFD1 STIP1 FDPS DIMT1 GCA NFKB1 RPLP2 EML2 UBQLN2 CASC3 CUL2 CALCOCO2 SKP1 AHCY ATP1B3 EIF3B MOB1A ZWINT RACGAP1 LMAN1 DDX28 NUP62 CHID1 SEL1L ARL2 RBM19 DNAJB6 KNSTRN UBLCP1 RAD21 ADAR CS DCPS
Column: BLOOD_BLD-2024-027822-mmc2.xlsx-Table_S9F-Supplementary_Table_9F_Nascent_proteomics_analyses_showing_log2_fold_change_FC_of_MOLM13_TRMT5-knockout_KO_cells_versus_control_scr_cells

Genes (1748): SRRT UBE2M SNX5 PSMC1 PTMA NIT2 CBL NOM1 CBX3 FSCN1 SYNCRIP DACH1 RNASET2 SEC23A CDK6 PSMA6 DDX55 EIF3K RTCB NONO PPP2R2A LTA4H SRP54 U2AF2 HSD17B4 MFAP1 TMED9 AGT NOC3L MARS1 SERPINB8 YWHAE OGA SATB1 COPZ1 SEC61B HNRNPM STOM FBP1 GFUS TSG101 APLP2 IGF2R TKT SOAT1 PRDX3 YTHDF3 HSPA5 COASY MOB1B EIF4A1 CYCS GDI2 PDCD6IP FEN1 VARS2 RPL27 POTEE SPTAN1 ALDH18A1 ATP5PO GNAQ ILF3 UIMC1 CDC37 FRYL COX7A2 GMPS SMARCA5 GPI LETM1 LPCAT1 ABCF1 RRM2 SMC1A STAT1 RPL23A KPNA1 EDC4 GLRX3 SNW1 FOXP1 APOBR SET RAP1GDS1 SF3B2 CDCA8 HDAC1 CUL4A ABR WDR12 TNPO1 CCNT1 DNAJB1 DDX18 KCTD10 CARS2 PEBP1 CTCF PPP2R5A NOP56 YWHAQ LRRC59 STMN1 HBS1L SMC3 SRSF4 AASDHPPT OLA1 DDX19B QKI NAP1L1 SSR3 MEF2D INPP5D FLOT2 PRKACA PPP1CA PTPRE IK RBBP7 TIMM44 MOGS RAB18 NDUFB4 UPF1 ALAS1 RRBP1 LGALS8 GLS UPF2 MORC3 VDAC2 THOC3 EIF2S1 UBE2V1 RBBP4 AP2A1 EXOSC2 NXF1 RECQL TECR SAR1A CTBP1 ALG1 CAPN2 CEP170 STAT6 CNOT7 DCTPP1 TCP1 GALK1 TLE3 DECR1 PDLIM1 DHX16 MAT2B FLNB RAD21 GABARAPL2 RNH1 MATR3 EWSR1 MYO1F ARPC5 PTPRC STAT5B ACSL1 NUP210 UBE2T RPS17 SSB NDUFA6 CD74 LARS1 UBE2E2 AGFG1 CNOT3 UBE2K PECAM1 TARS1 BTF3 PCYT1A CSTA PARK7 SSR1 ZNF281 ACTN4 ITCH EZR UBE2S CCAR1 XRN2 CDC123 IPO7 SNRPD2 SMARCD2 C1orf35 CSDE1 PPM1G ATG7 AHCTF1 GNAI3 FANCI C1QBP GSTP1 DLST DARS1 PSMB2 UTP15 SRPK1 HOOK3 TALDO1 EIF3A MGST3 NME2 ELMO1 ZNF217 HELLS ACADVL ENTPD8 ITGA4 RPS3 SNU13 RPS10 ARMC6 DHX30 EIF4E PDCL DAZAP1 LAMTOR1 RPL13 FUBP3 PRKCD G6PD RPL19 ETF1 ACTR3 SMARCA4 CREB1 NOP14 SRPRB EIF3I VAPA LYPLA1 TAOK3 SND1 KCNAB2 NARS1 XRCC6 UTP11 AARS1 CPOX YY1 CAND1 CA2 CDK1 GLOD4 PEA15 RPS4Y1 PHF10 NUDT5 B2M RAB1B HNRNPAB IDH3A CAMK2D TPRKB CNBP UBA2 GTF3C4 RTN4 ZYX MAPRE1 BSG VRK1 UBE2D2 PFKP CCT6A COPS4 HMGB3 ACSL3 SEPTIN6 IDI1 NAE1 NPM3 SLC7A5 MBNL1 SAMHD1 RPL30 STOML2 FASTKD4 AKR7A2 MACROH2A1 ITPR1 ZNF687 RPL24 NAMPT PRMT5 UFC1 DCXR PRPS1 PSMD5 PAK2 RPL14 HCLS1 FASN SPART GSPT2 EIF3L S100A8 RACGAP1 ATP6V1A SNRNP40 SRSF7 PPID EFTUD2 NPEPPS TXNRD1 MAPRE2 SIRPA SQOR RPL3 P4HB CEBPZ VDAC1 PHGDH UBE2G1 GPAA1 ZFX SDHA ALDH9A1 HARS1 IDH1 LRPPRC CAPRIN1 SNRNP70 CCT8 HSPA13 TXN LAMTOR5 PSAT1 RAB8A TCEA1 HNRNPK PRDX5 GCLC ARPC2 NDUFV1 DOCK2 ADPGK AATF COTL1 LARP7 RASGRP2 TOR1AIP2 ECHDC1 RPL10A GATAD2A YWHAZ TRMT1L RAB14 POFUT1 NUDCD1 WDR1 NUP155 DCTN2 HADH AHNAK SLC25A5 ERAP1 HSPD1 COX17 PYCR2 DCAF13 S100A4 MCM7 PRSS21 PDS5A DNAJA1 PDAP1 TMED8 MAPK1 NDUFA11 RPL15 OTUB1 VCPIP1 MYDGF PDPR TACC3 VPS18 TXNL1 DHX38 FAH SUB1 SNAP23 ITGAL SMCHD1 ALDH1B1 SUN1 GSTO1 MAN2B1 SUPT5H CPNE1 EFHD2 SCYL2 TM9SF3 NPM1 CCT2 FUS DYNLRB1 DNPH1 WDR82 HNRNPU ZMPSTE24 TPP2 GART SLC25A3 PDCL3 TXNDC5 PLIN3 RAB5C DDX19A GATD3 PPIH ANXA2 API5 CALM3 HCFC1 CPSF6 CHID1 HMG20A HSD17B11 NDUFC2 VPS37A AK2 HSP90B1 SNRPA LAMP2 PSMB4 UFD1 CLPX DCAF7 RAN PFDN2 RPS7 RPS11 EXOSC10 PPP4R2 PCBP1 NUSAP1 DNAJC3 MDH2 LGALS3 RFC5 PPP2R1A SQLE PA2G4 ATP5F1B UBE3A RO60 ATXN10 HNRNPF FKBP1A NOP9 ATL3 AHCY PSMD12 RPL4 RPS12 SF3A2 PYGB DTNA UQCRFS1 BYSL PCBP2 CDC73 NDUFA9 KIF5B ADK POLDIP2 UBE2I DNAJC8 CTSG EIF5 PSMC5 CENPV SEC22B RPS20 NUDC COPG1 SFXN1 TMCO1 CACYBP YWHAG RPS6KA1 PAFAH1B1 SF3A3 REEP4 MCMBP PDIA4 TMOD3 GSTK1 AVL9 MCM4 AP2M1 STK17B MTX1 TBCA RMDN1 NMT1 EIF1AX MIF NUP133 GMFG PDHA1 HMGB1 H2AC11 SRM TMED4 PTBP1 UBC PSMD13 GRPEL1 UGP2 IMPDH2 ERLIN1 TERF2IP PRIM2 ECPAS RPN1 IKZF1 TYMS CORO1C DCUN1D1 TMBIM6 SRSF9 AP1G1 CAPNS1 RHEB SOX4 BUB1B METAP1 DBR1 CCAR2 CYP20A1 CCZ1 CUL3 PLEKHG2 NDC1 ATP5PB SF3B1 ARF3 ANXA1 UFM1 IVD RPL18 DNAJA4 BRIX1 TRA2B USP48 SIN3A SHMT2 PPP2CB SMARCA2 RPL10 FABP5 ENSA ARHGEF2 ERO1A COPS2 NUCB1 WEE1 ARMC1 TRABD SNRPE NEDD8 NUP205 EP400 VBP1 IARS1 CNPY3 NDRG1 RARS1 TOP2A TRIP12 CCT4 ABCD3 PAICS SLC30A1 HADHB COX6C PPIB S100P APEX1 AIP G3BP1 GET3 PAFAH1B3 SLC39A7 RPS6 RUVBL1 DHX9 SFPQ PRRC2C LYZ TLN1 CTNNA1 VPS35 UTP4 PWP2 PPM1A AHSA1 ARID1A ZNF326 NASP IPO5 RPL17 EIF3G RRM1 RPL23 GOT2 H2BC13 SORD NSUN2 MKI67 RRP12 SMARCC1 NNT IPO9 RPL13A UBA1 HSD17B12 ATP5MG PRPF40A SNRPD3 CPT2 CAPZA1 DCAF10 HEXB ABHD14B ATXN2L NCF2 PSMB7 CTSB THRAP3 SSBP1 UHRF1 DDX17 DUSP12 TAX1BP1 PDCD4 NDUFAB1 MYBBP1A OPA1 PSMA4 TFRC PPP6C ADAR BROX AHCYL1 NDUFS1 GNAI2 ACO2 CIRBP FLNA MTA2 SDHC SMC2 WARS1 TOMM5 FADS2 G3BP2 FAM162A ARHGAP4 EEF1G ANLN COPA SDCBP WDR3 S100A11 SPAG5 PLK1 VTA1 CCDC50 RPS19 PML USP5 COMT EIF4B EIF5B RPL27A PRDX1 RPL8 DDOST PYGL RPL7A LUC7L2 KIF23 BUB3 LMNA SDE2 DTL MCM5 DNAJB12 WDR36 HYPK NME1 CHAMP1 GIGYF2 PPIF MAPK1IP1L CFL1 ELOB FLII NUP107 RBMX PHF6 NOL11 RAB11B FIS1 TUFM DDX42 FCRL3 MRPL12 NHERF1 ANXA6 PSME3 PSMB6 DDX3X FKBP4 PSME2 BZW1 PLEC ABCB7 SQSTM1 PICALM PCMT1 ACTR2 CCNB1 FXR1 ABCE1 PABPC1 AGPS PSME1 VCL UTP23 ANXA5 PFAS LMAN2 PTRH2 PRPF4 HSPA9 SCCPDH RNASEH2A VPS4B EEF1A1 PRPF8 DNM2 PDCD5 MTX2 HSPA4 ARF5 CLUH TBC1D5 YME1L1 KPNA2 PES1 DHX15 CSNK1A1 BTK VPS26A CKAP4 RSL1D1 EEF1B2 MICAL1 SEC61A1 RCSD1 LPCAT2 SH3BP1 RAP1B H2BC3 YTHDF2 SACM1L IKBKB PSMA5 GRK2 H2AZ2 NAPA VIM USP7 RRP1 HUWE1 WDR43 HDAC2 HNRNPH1 ZNF888 TDP2 CLTC SEC23B CASP1 ANXA4 SUGT1 NR3C1 RPS18 ATP1A1 DIMT1 GLUL CSE1L IDE PYCARD FAM32A PTK2B CHCHD3 TBL2 TMPO ATP6V1H ORMDL1 SUMF2 ATP5F1D HNRNPA1 NDUFS2 PPP3CA CGGBP1 DDX3Y TOMM22 SNRPB IDH2 HYOU1 MYO1G ACAT2 GTF2E2 DNAAF5 UBQLN1 SRPRA BANF1 ARCN1 UBE2L6 INHBB EIF2B2 GTF2I CERS2 PSIP1 OGDH RAB10 NACA CDC40 NSMAF SPCS3 TLE4 ARHGAP11A CHTOP RANBP1 EIF3M HSPA1A CDC42 FBXO5 ACTA1 QARS1 DYNC1LI1 MAT2A IARS2 SCP2 PINX1 HNRNPD RDH11 ASS1 FBL MAP1LC3B2 PSMA7 RAP2B GATAD2B DDX5 ZFAND6 OSTF1 COX6A1 TUBA1B NSF PLAA CCDC47 IRF2BP2 POLR2B SRRM2 PUF60 NCDN SF1 CAMK1 MAPK14 VARS1 XPO1 AP2A2 SMNDC1 SUN2 DCK CS PFN1 TXNDC12 SAFB UBE2E1 BCKDHA SPAG7 EIF3D PDCD11 SEC24C CSK SPIN1 RIF1 GRN HNRNPR PGK1 LCP1 ABCB10 TMEM214 THUMPD1 TRIM28 PMPCB TARDBP COPG2 SNRPB2 VAMP7 SMU1 ALDH5A1 GLO1 GSR TOR1AIP1 PGM2 SRRM1 ERH SERPINB1 XPO5 NAA50 HSP90AB1 HEATR1 RPL34 RPS5 SYMPK PSMD8 NMD3 LAP3 LRRFIP1 CST3 ST7 CORO1A SYK RPL35 ALDOA NELFB RPS25 RPSA PCID2 SRSF6 SERBP1 NSDHL ARPC1B PSMD14 MORF4L1 ELOC NEK7 MCM3 TRIM38 ZC3H11A STK26 HMGB2 RAC2 CSRP1 EIF4A3 FLOT1 CSTF3 BAX RPL5 RANGAP1 SUMO3 CCT7 CNOT1 HINT1 DDX39B FANCD2 ANP32A CAPZA2 GSTM1 ZC3H4 DERL1 SF3B4 PRPF3 CENPF CHD4 STK3 OCIAD1 TPR ACTG1 ERGIC2 LSM5 CD44 RPS8 GRHPR DDX46 RALY LIMD2 SEPHS1 PKM ACAT1 TUBB2B SRSF11 HNRNPH3 DEK SUMO2 CTSA ARPC3 BID UBL5 USE1 ST13 THOC2 VASP CLTA SDHB APC2 RPS9 PSMD1 SLC25A11 GTPBP4 KIF22 ESD ARHGDIB KDM1A WDR18 CMPK1 DIP2B ZNF521 NAP1L4 PNN RNPEP DYNLT1 SSR4 RPL22 DLD NDUFAF4 PDIA3 PRDX6 EMC1 VAT1 DMXL2 SKP1 TBC1D10B GAPDH TSN SEPTIN2 UCHL5 NCEH1 APEH VPS29 UBE2V2 DOCK11 ADISSP ERLIN2 RSU1 KATNAL2 COA6 STT3B APMAP BPTF NUTF2 UBE2N SRSF3 GCN1 LARP1 AQR PSMB3 NLN CTBP2 FAM120A AKAP8 TIAL1 ETFA ERP29 KIF11 PUM3 DNTTIP2 PCNA UGGT1 PBK MYH14 EIF4A2 TNPO3 ACOX3 NRBP1 POLR2H STK4 HLA-C TMED2 HK1 RCOR1 SLFN11 EIF2S3 DDX21 KHDRBS1 CAPG OGT DNAJC19 ARL8B ARHGEF6 ADNP PPIA HDLBP CELF2 MAZ USP14 PSMD3 FAM50A RBM4 PRPF6 RPL29 NCSTN ARF4 CANX CAT PGM1 ADAMTS6 MAGOHB HDGF H2AC18 CTSD GNPAT CASP2 EXOSC9 SUPT16H EIF3H GNL3 TFB2M NCOA5 PFKL CYB5R3 EEF1D XRCC5 RBM14 H1-10 RANBP2 NUP93 ATP5F1C RPA1 U2SURP GNS PPA1 SEC63 SCML2 DDX6 MCM2 TMEM33 MTREX FUBP1 JUN PSPC1 RPL12 BLVRA ACLY SFXN3 NUCB2 SH3KBP1 RPL31 RFC3 POLR2A NAB2 U2AF1 GARS1 RPN2 CLASP1 HSPA6 TSPO SSRP1 PSMD11 SEC23IP RPL26 KIF4A BCCIP STEEP1 MRPS2 RPL7 BRD2 ACSL4 PRPF31 SARS1 COPS3 MEF2C TACO1 ACOT13 PSMA3 RPS24 MTHFD2 TAGLN2 COXFA4 DNMT1 NCBP1 NCKAP1L SF3B3 STX5 AIMP2 LONP1 MT-CO2 ENO1 MAFG PRKCSH ACTBL2 PSMB1 H4C1 PPP1R10 SFN NOP58 RCC1 GOLPH3 TIPRL UBR4 RPLP2 LUC7L3 MAD2L1BP HNRNPA0 SCPEP1 DDX56 HP1BP3 PLRG1 STMN2 CLN6 SNRPF SMC4 TMEM209 DNAJC9 PSMD4 SLC25A6 DYNC1H1 PDIA6 FARSB SRSF2 MYO18A MRM3 XPO7 EMC7 HNRNPA3 ACTR1A TOR1A ANP32B RPS4X XPOT CAP1 PSMC4 DHX29 DPYSL2 PPP6R1 ACOT7 ESYT1 MCM6 CES1 SNRPC TSNAX PSMD2 TXNIP WTAP EIF3E DDX1 EIF2AK2 ELAVL1 LMAN1 GNB1 HCCS KHSRP PTPA STAT3 PSMA1 NUP54 PDS5B UQCRC2 FKBP5 LSM6 SON ATP5F1A LGALS9 SLC3A2 RAB27A SRP68 POLD4 TRIM25 CNDP2 PSMD6 EIF2S2 TIMM23 PCM1 ATIC PSMA2 SUCLA2 MYL12A TNRC18 ALX1 ITGB2 GGH PAIP2 P4HA1 HVCN1 YTHDC1 CLNS1A CLINT1 EIF6 PPP1CC DBNL UAP1 LYN BPNT1 COLGALT1 RNF2 GBE1 RPA2 EIF3B PRCC PTGES3 SNRNP200 MAP1S ATP5MK LGALS1 TPP1 SF3A1 VCP IMPA1 CUL2 STAU1 ARPC4 MRPL57 ADRM1 SCAF4 GRSF1 HNRNPC FOXK1 ATP2B4 EPB41L3 AURKB FYTTD1 PRPSAP2 ILF2 ARHGAP1 MMP14 PHB2 PDCD10 COPB1 APOC2 PRKDC CHMP5 PRC1 CYFIP1 MGA HNRNPDL UQCR11 GSPT1 RPL18A DPM1 SPCS1 TIMM50 FARSA LYPLAL1 LASP1 GAA SEPTIN11 NUMA1 RPS13 TRAF3IP3 INCENP MTAP SF3B6 SNRPD1 SUMO1 UQCRC1 PRCP SRP72 TUBB RNPS1 EIF4EBP2 PSMC2 RHOA NUCKS1 ASNS PGD FASTKD5 CLPTM1L HNRNPA2B1 CCNK SAE1 POMP LDHB KIFC1 SEC31A SERPINH1 USO1 VAT1L KIF2C UCK2 MTCH2 MYH9 SLC2A3 PRPF19 H2AX SEC11C RPL21 NOMO1 CALR H2AC6 DDX24 RPS16 MNAT1 NAT10 ESYT2 PARP1 RPS3A PUS1 DPP3 RRP1B LDHA VAMP8 UFL1 DLGAP5 EPRS1 CARHSP1 MBOAT7 BZW2 EIF5A BMS1 VDAC3 UBE2C ME2 UNC13D SPAG9 MLEC BCAP31 TRAP1 C1orf174 TUBB6 PPA2 NUP98 TPI1 PACSIN2 HNRNPUL1 AFG2B TIMM13 EIF2A NDUFB1 SLC1A5 SCD TOP1 MSRA GRB2 STRAP AIFM1 TAPBP MYL6 UMPS MAP4K4 PITPNB DKC1 NUDT21 POLDIP3 EEF2 FMNL1 FDFT1 CCT5 GSDMD TMED10 PTPN6 IQGAP1 GPCPD1 CPNE3 TMX4 GANAB PNP STIP1 PAPOLA WDFY1 GLB1 CAD TPM3 ACTL6A RBM39 ACTB H3C15 APPL1 SF3B5 HSPA4L JAGN1 APOOL CYBB CPSF1 ECH1 DDX39A ALDOC DDX54 CTPS1 PRG2 SEPTIN7 RPL6 UBTF TPX2 RPS15A RAB6A PABPC4 S100A9 DDB1 CALU NUP160 PGLS NDUFA5 YBX1 PTPN7 PPP2R5D CDC5L ESF1 UBE2L3 SNX2 TUBB4B DIAPH1 TOP2B ERBIN PPAT TMEM43 SRI RUVBL2 NDUFV2 NOC4L HSPE1 HAT1 PSMD7 RAB7A ANXA11 CNN2 PNO1 ABCD1 CDC20 IPO11 PPP5C ARF6 TMX1 MAPKAPK2 NAPG DNAJC7 NUP188 TOR1B RHOG H1-5 TOMM70 HSPA8 CERS6 BIN2 SH3BGRL3 TRAPPC10 MAP2K1 FAM107B TPT1 YARS1 DDT YWHAB DOCK10 AKR1B1 TMX3 EIF4G2 KTN1 NUFIP2 KARS1 MTHFD1 PFDN1 KPNB1 SNCA UBAP2L STAG2 KIF2A SMN1 XPNPEP1 RAB1A AP2B1 DRG1 MYO5A CLP1 PRMT1 MTPN DBI SAP18 FAU SEC16A GPS1 TOX4 PSMB5 IMPDH1 H1-2 EBNA1BP2 PTPN1 ERP44 CSNK2A1 MAK16 AUP1 CYC1 ACBD3 HSPB1 PARVG CHMP4A SEC62 ARFGAP2 ATXN2 CDK9 NCF4 POLR1B ATP6V1C1 ASPH IMMT MSN NDUFS8 SRSF1 ARHGAP15 COMMD9 RBM8A SRP14 NR0B1 LBR ADSS2 UBXN7 MT-ATP6 CISD1 CLIC1 CAB39 CYRIB HNRNPL COX4I1 NCLN ISOC1 RPL11 ZC3HAV1 TMSB4X RPL28 DNAJA2 LIG1 ATP6V1B2 CAPZB ADD1 RAD23B AAAS UBE2A DLAT HSD17B10 CPSF2 ARHGDIA PUM1 RCC2 CHORDC1 MICU2 ABCF2 EIF3C HSP90AA1 PLOD1 LMNB1 DYNC1I2 SCFD1 NUP43 EP300 BAG3 SNX3 MNDA WASHC4 PREP SCAF8 RAB3GAP2 RPL9 NUP35 RPL35A MPST ELF1 PMPCA MOB3A CHMP2A HLA-A MDH1 LRRC8C INTS3 ATP2A2 JUND RBM7 CORO7 PFDN5 GLYR1 RFC2 OSBPL8 DRG2 HPRT1 MTHFD1L NRAS FH RAB2A CKAP5 ANAPC7 RASSF5 SUCLG1 ATAD2 RAC1 RPLP0 HSPH1 TBL1XR1 ATP1B3 DOCK8 NAA15 MFN2 NUS1 CHMP4B SPCS2 UBAP2 PSMC6 RBPJ GLUD1 CPSF3 DARS2 USP10 PGAM1 SRGAP2 NOL6 ATP5PD RPS2 PRKAR1A TUBA4A YWHAH HADHA NOL7 RACK1 CSTB FDPS RPL7L1 OXSR1 RPLP1 APOBEC3C EIF4H INTS7 DUT TXNDC9 NUCLEOLIN AIMP1 CT45A2 RPS14 ACTN1 EIF4G1 CPD TTLL12 ZEB2 GPX1 SEPTIN9 SNX1 ADAM10 CCT3 BCLAF1 COPB2 OGFOD1 TFIP11
Column: BLOOD_BLD-2024-027822-mmc2.xlsx-Table_S10A-Unnamed_1

Paper: PMC12824680 (part 1 of 3)
